Paper: PMC10575724
Gene lists read by software from the paper's tables and supplementary files (Rummagene). Names were converted to human gene symbols, whatever the organism studied; row order is not kept.

Column: jci-133-169671-s105.xlsx-Figure_1D-Unnamed_2; jci-133-169671-s105.xlsx-Figure_2A-Unnamed_3; jci-133-169671-s105.xlsx-Figure_2C-Unnamed_3; jci-133-169671-s105.xlsx-Figure_2E-Unnamed_1; jci-133-169671-s105.xlsx-Sup_Figure_2A-Unnamed_2; and 7 more
Caption: Supporting data values
Genes (9): FLT1 FLT4 KDR NRP1 NRP2 VEGFA VEGFB VEGFC VEGFD

Column: jci-133-169671-s105.xlsx-Figure_3F-Unnamed_3
Caption: Supporting data values
Genes (17): ANGPT1 ANGPT2 ANGPTL1 ANGPTL2 ANGPTL4 CEP43 EFNA5 EGF EGFL7 EGFR FGF2 FGF7 FGF9 FGFR1 FGFR2 FGFR3 FGFR4

Column: jci-133-169671-s105.xlsx-Figure_5E-Unnamed_1
Caption: Supporting data values
Genes (26): ANGPT1 ANGPT2 ANGPTL1 ANGPTL2 ANGPTL4 BACH1 CEP43 EFNA5 EGF EGFL7 EGFR FGF2 FGF7 FGF9 FGFR1 FGFR2 FGFR3 FLT1 FLT4 KDR NRP1 NRP2 VEGFA VEGFB VEGFC VEGFD

Column: jci-133-169671-s105.xlsx-Figure_6A-Unnamed_4; jci-133-169671-s105.xlsx-Sup_Figure_9A-Unnamed_4; jci-133-169671-s105.xlsx-Sup_Figure_9B-gene
Caption: Supporting data values
Genes (38): ANGPT1 ANGPT2 ANGPT4 ANGPTL1 ANGPTL2 ANGPTL3 ANGPTL4 EFNA5 EGF EGFL7 EGFR FGF1 FGF10 FGF16 FGF17 FGF18 FGF2 FGF20 FGF22 FGF3 FGF4 FGF5 FGF6 FGF7 FGF8 FGF9 FGFR1 FGFR2 FGFR3 FGFR4 FLT1 FLT4 KDR NRP1 NRP2 VEGFA VEGFB VEGFC

Column: jci-133-169671-s105.xlsx-Sup_Figure_3A-Unnamed_2; jci-133-169671-s105.xlsx-Sup_Figure_3B-Unnamed_4; jci-133-169671-s105.xlsx-Sup_Figure_3D-Unnamed_4; jci-133-169671-s105.xlsx-Sup_Figure_3E-Unnamed_4; jci-133-169671-s105.xlsx-Sup_Figure_3F-Unnamed_4; and 5 more
Caption: Supporting data values
Genes (12): HK1 HK2 LDHA PDK1 PFKFB2 PFKFB3 PFKP PGK1 PKLR PKM SLC2A1 SLC2A3
